Paper: PMC12332890
Source: Rummagene, which extracts columns of genes from supplementary tables. Genes are given as human symbols even where the study used another organism, and not in the table's order.

Column: ENE-32-e70324-s002.docx-0-ADSL
Genes (22): ALDH7A1, ALG13, ARHGEF9, ARX, ATP1A3, BTD, CASK, CDKL5, CHD2, CHRNA4, CHRNB2, CPA6, CSTB, DEPDC5, DYRK1A, EPM2A, FOLR1, FOXG1, GABRA1, GABRB3, GABRG2, GNAO1

Column: ENE-32-e70324-s002.docx-0-GOSR2
Genes (22): GRIN1, GRIN2A, GRIN2B, HCN1, IQSEC2, KCNC1, KCNH1, KCNQ2, KCNQ3, KCNT1, KCTD7, LGI1, MBD5, MECP2, MEF2C, NHLRC1, PCDH19, PIGA, PIGN, PNKP, PNPO, POLG

Column: ENE-32-e70324-s002.docx-0-PRICKLE1
Genes (21): PRRT2, SCARB2, SCN1A, SCN1B, SCN2A, SCN8A, SLC13A5, SLC25A22, SLC2A1, SLC35A2, SLC6A1, SLC9A6, SPTAN1, STAMBP, STX1B, STXBP1, SYNGAP1, TBC1D24, TCF4, UBE3A, WWOX

Column: ENE-32-e70324-s001.xlsx-cohort-gene_name
Genes (91): ADSL, ALDH7A1, ALG13, AP3B2, ARHGEF9, ARX, ATP1A3, BRAT1, BTD, CACNA1A, CASK, CDKL5, CHD2, CHRNA2, CHRNA4, CHRNB2, CSTB, DEPDC5, DNM1, EEF1A2, EPM2A, FARS2, FGF12, FOXG1, FRRS1L, GABBR2, GABRA1, GABRB2, GABRB3, GABRG2, GNAO1, GRIN1, GRIN2A, GRIN2B, GRIN2D, HCN1, HNRNPU, IQSEC2, KCNA2, KCNB1, KCNC1, KCNH1, KCNH5, KCNJ10, KCNQ2, KCNQ3, KCNT1, LGI1, MBD5, MECP2, MEF2C, NEXMIF, NHLRC1, NPRL3, NR2F1, PACS2, PCDH19, PIGA, PIGN, PIGO, PLCB1, PNPO, POLG, PRRT2, QARS1, RORB, SCARB2, SCN1A, SCN1B, SCN2A, SCN8A, SLC13A5, SLC2A1, SLC35A2, SLC6A1, SLC9A6, SNAP25, SPTAN1, ST3GAL3, ST3GAL5, STX1B, STXBP1, SYN1, SYNGAP1, SYP, TBC1D24, TCF4, TRPM6, UBE3A, WDR45, WWOX
